Paper: PMC4858888
Gene lists read by software from the paper's tables and supplementary files (Rummagene). Names were converted to human gene symbols, whatever the organism studied; row order is not kept.

Column: 13099_2016_Article_99.nxml--Group
Caption: genus across gut microbiomes of 399 individuals from eight nationalities and various age-groups (Table **1**)  Distribution of number of individuals in each age group, considering all across nationalities (except America for which metadata was not available)G1G2G3G4G5G6
Genes (5): BAG6 C6orf47 CLIC1 GPANK1 PRB3
